Paper: PMC13678452
Gene lists read by software from the paper's tables and supplementary files (Rummagene). Names were converted to human gene symbols, whatever the organism studied; row order is not kept.

Column: v1.xml-Table_1-Downstream_target
Genes (19): CDK16 DND1 EIF5A2 EPHA2 GPI MAPK1 NPTX1 NR1D2 POU3F2 RAB3D SERBP1 SLC7A11 SOX12 SOX4 STAT3 TFCP2 TGFBR1 VEGFB YAP1
